Source: Rummagene, which extracts columns of genes from supplementary tables. Genes are given as human symbols even where the study used another organism, and not in the table's order.

Genes (31): CALML6 CREB3L1 EFNA2 EGF ERBB3 ERBB4 FGF17 FGF19 FGF21 FGFR2 FGFR4 FLT4 GRIN1 GRIN2D IKBKG MAP2K2 MAPK3 NFATC1 NGF NGFR NTRK2 PDGFB PDGFRA PIK3CD PLA2G4B PLA2G4F PRKACA PRKCG RET TNF VEGFB
Column: 41598_2025_Article_28191.nxml-Table_4-BL1; 41598_2025_28191_MOESM1_ESM.pdf-8-Unnamed_0

Genes (33): ADCY4 ADCY6 ADCY7 CALM3 CALML5 CALML6 CD40 CREB3L1 CREB3L4 EGF GNAS GRIN1 GRIN2A HLA-A HLA-B HLA-C HLA-E HLA-F HLA-G IKBKG MAP2K2 MAPK10 MAPK3 NGF PDGFRA PIK3CD PLCE1 PLD1 PLD2 PRKACA PRKCG TNF TRADD
Column: 41598_2025_Article_28191.nxml-Table_4-BL2

Genes (21): ADCY2 AKT1 ATF6B CACNA1C CACNA1D CALML6 CHRM1 CREB3 CREB3L1 CREB3L4 EGF ERBB4 FGFR1 GNAS MAP2K2 MAPK3 PDGFB PIK3R3 PPP2R3B PRKACA RET
Column: 41598_2025_Article_28191.nxml-Table_4-LAR

Genes (26): AXIN2 CALM3 CALML6 FGF2 FGF8 FGFR1 FGFR2 FGFR4 FLT4 FZD4 FZD7 IKBKB IKBKG MAP2K2 MAPK3 PDGFB PDGFRA PDGFRB PIK3CD PLCG1 PRKACA PRKCA PRKCG VEGFB WNT11 WNT7B
Column: 41598_2025_Article_28191.nxml-Table_4-ML

Genes (30): AKT1 ARAF AXIN2 CALML6 DVL2 EGF FLT4 FZD7 FZD9 GRIN2A HGF IKBKG IL6 MAP2K2 MAPK3 NOS2 NTRK1 PDGFRB PIK3CD PRKACA PRKCA PRKCB PRKCG WNT1 WNT11 WNT2 WNT3A WNT6 WNT7B WNT9A
Column: 41598_2025_Article_28191.nxml-Table_4-MSL

Genes (20): CEBPA CIITA ETS1 HIVEP2 ILF3 IRF3 IRF7 JUN MYB MYC MYCN NFKB1 RELA RFX1 RFX5 RFXANK RFXAP RUNX1 SP1 STAT6
Column: 41598_2025_Article_28191.nxml-Table_5-BL1

Genes (18): CIITA FLI1 HIVEP2 ILF3 IRF1 MYC NFKB1 NFKBIA RELA RFX1 RFX5 RFXANK RFXAP SP1 SP3 STAT1 STAT6 USF1
Column: 41598_2025_Article_28191.nxml-Table_5-BL2

Genes (17): AR CEBPB CREM ETS1 ETS2 HIF1A JUN MYB NFKB1 RELA SP1 SP3 STAT6 TFAP2A TWIST1 USF1 YY1
Column: 41598_2025_Article_28191.nxml-Table_5-LAR

Genes (20): CEBPA CREB1 DDIT3 EGR1 EP300 ETS1 ETV4 EZH2 FLI1 HIF1A HOXB7 NFKB1 RELA SATB1 SP1 SP3 STAT1 STAT3 TFAP2A TWIST1
Column: 41598_2025_Article_28191.nxml-Table_5-ML

Genes (20): CIITA ETS1 ETV4 FLI1 HIF1A HIVEP2 MYC MYCN NFIC NFKB1 NFKBIA RELA SMAD7 SP1 SP3 STAT3 TFAP2A TP53 TWIST1 USF1
Column: 41598_2025_Article_28191.nxml-Table_5-MSL

Genes (26): AKT1 AR AXIN2 CADM1 CDX2 CEBPD ERBB4 FGFR4 GLI1 GLI2 GNAS HIVEP2 HLA-B MFN2 MYC NFKB1 PDGFRA PIK3R3 PTPRF RELA SOX4 STAT3 THPO TP53 TWIST2 YBX1
Column: 41598_2025_Article_28191.nxml-Table_6-TNBC_subtype

Genes (8): FLI1 IRF3 MYC MYCN NFKBIA STAT1 TFAP2A TWIST1
Column: 41598_2025_28191_MOESM1_ESM.pdf-9-elements

Paper: PMC12738556
